Paper: PMC11866752
Gene lists read by software from the paper's tables and supplementary files (Rummagene). Names were converted to human gene symbols, whatever the organism studied; row order is not kept.

Column: ct4c01691_si_001.pdf-2-Trimethoprim
Genes (7): C12orf57, C2, C3, C4A, C5, C6, C7
